Paper: PMC9538342
Source: Rummagene, which extracts columns of genes from supplementary tables. Genes are given as human symbols even where the study used another organism, and not in the table's order.

Column: DataSheet1.docx-0-Name
Caption: Click here for additional data file
Genes (8): ATP5PF, F7, F2, CD1A, F5, F3, CD1D, CD1C
